Source: Rummagene, which extracts columns of genes from supplementary tables. Genes are given as human symbols even where the study used another organism, and not in the table's order.

Genes (155): ABI1 ADAMTS7 AFG3L2 AGL AGMO ALPK1 AMY1A AMY2A ANKRD27 AP1AR AP2B1 APLF ARL4A ASCC3 ATF7IP ATXN2 BMP2K BRAP CALCR CARMIL1 CCNC CD44 CDC14A CEP250 CHST8 CIDEA CITED4 CNOT1 COXFA4 CP CRADD CRPPA CRYAA CYFIP2 DBT DCN DEPDC1 DGKB DNAJC8 DPH5 EHF ELF5 ELP4 ENPP3 ERGIC3 ETAA1 EXTL2 EYA3 FBLN1 FBXO48 FGF13 FOXJ2 GOT2 GPR88 GUCY2C HAVCR1 HLCS HMCN1 HNRNPR HTT IAPP ITGB8 IVNS1ABP KCNK1 KCNRG KPNA3 LARGE1 LIG3 LRRC39 MANBA MASTL MED23 MEOX2 MORF4L2 NECAP1 NELFA NFATC2 NICOL1 NKAIN2 NRXN1 NUMB OLFM3 PAPLN PAX6 PCDH9 PDC PDCD5 PEX12 PHF14 PLA2G4A PLBD1 PLEK PPFIA2 PPP1R14C PPP1R8 PPP2R2C PRDM13 PRELID3A PROKR1 PTAFR PTGS2 PTPN1 RAD51D RAPGEF5 RFFL RGS9BP RIPOR3 RNF114 RNPC3 RPA2 RPE65 RTCA S1PR1 SASS6 SCIN SGCZ SIM2 SLC25A36 SLC30A7 SLC35A3 SLC38A7 SLC71A1 SLC9A8 SLCO1A2 SLITRK6 SMPDL3B SOCS2 SOX5 SPATA2 SPIRE1 SPRYD7 STX12 SWT1 SYN3 TDP2 TENM1 TFPI2 THEMIS2 TIFA TM4SF1 TM4SF18 TM4SF4 TPR TRIM13 TRMT13 TRMT1L TSPAN8 TUBB6 UNC45B USP45 WLS XKR8 YBX3 YME1L1 ZNF236
Column: 12711_2021_664_MOESM7_ESM.xlsx-Sheet1-Gene_name
Caption: 184 protein-coding genes were detected in the putative regions under selection (see Additional file **7**)  Additional file 7: Table S7. List of candidate genes that overlap with regions identified by the FST method

Genes (224): ABCB11 ABCE1 ADARB1 ADNP AGL AGMO AKAP1 AKTIP ALCAM ALLC ALPK1 AMY2A ANAPC10 ANGPTL2 AP1AR ARHGAP21 ARHGEF26 ASTL B3GNT9 BBOX1 BLVRA CACNB2 CADM2 CBFB CCDC126 CCDC170 CDC14A CEBPB CERS6 CHAF1B CLDN14 CLUH COL3A1 COL5A2 COXFA4 CPPED1 CPZ CRPPA DAZL DBT DCN DCPH1 DGKB DHRS9 DIP2A DLG5 DMD DNAAF1 DOP1B DPH5 DPM1 DPYD DSEL EIF2A EPYC ERCC4 ESR1 EVI2A EXTL2 FAM221A FAM241A FAT1 FBXL8 FBXW2 FHIT FRRS1 FTO FUT8 G6PC2 GABBR2 GALNT15 GJA1 GLS2 GNAO1 GNB1L GP1BB GPNMB GPR78 GPR88 HECW1 HHIP HIC2 HIRA HLCS HMCN1 HSDL1 HSF4 IFT20 IGF2BP3 IL1RAPL1 IRX6 ITGB8 IVNS1ABP KCNG1 KCNMA1 KERA KIAA0753 KIAA1217 LGR4 LGR5 LMX1B LPCAT2 LRMDA LRRC39 LSS LUM LYRM9 MALSU1 MBTPS1 MED31 MEIS1 MEOX2 MMP2 MNT MOCS3 MORC4 MTNR1A MYO1B NABP1 NAV3 NCAPG NECAB2 NELL1 NF1 NLK NOS2 NPY NUMB OLFM3 OMG OXNAD1 P2RY1 PAFAH1B1 PALMD PAPLN PARD6B PDC PDZRN4 PEDS1 PHF14 PI4KA PLA2G4A PLCL2 PLPPR4 PLPPR5 POFUT2 POLR3A PPIL2 PRMT3 PSEN1 PTBP2 PTGS2 PTPN1 RALGPS1 RAP1GAP2 RAP2B RBL2 RFTN1 RGS17 RIPOR3 RMND1 RPGRIP1L RPS24 RTCA RYR2 S100B S1PR1 SASS6 SDF2L1 SEPTIN5 SERP1 SERPIND1 SH2D1A SHISA9 SIM2 SLC12A4 SLC13A5 SLC2A8 SLC30A7 SLC35A3 SLC38A8 SLC39A12 SLC6A2 SLC6A5 SLC71A1 SPC25 SPOCK1 STAG2 STARD8 STAT1 STAT4 STK17A STK31 SWT1 TBC1D32 TENM1 TIFA TMEFF2 TMEM106B TMEM117 TMEM97 TNFAIP1 TPR TRA2A TRADD TRHDE TRMT13 TRMT1L TRPC7 TSC22D2 TXNDC17 UBE2L3 UBE2V1 VGLL3 VOPP1 VSTM2A WSB1 WSCD1 XAF1 YBEY YDJC ZBTB34 ZBTB43 ZFYVE1
Column: 12711_2021_664_MOESM6_ESM.xlsx-Sheet1-Gene_name
Caption: Annotation analysis of consensus ROH revealed 282 protein coding genes (see Additional file **6**)  Additional file 6: Table S6. List of candidate genes that overlap with regions identified by the ROH method in the Lari and Khazak ecotypes

Genes (70): AGL AGMO ALPK1 AMY2A AP1AR ASTL BMP2K CACNB2 CALCR CCDC170 CD44 CDC14A CNOT1 COXFA4 CRPPA DBT DCN DCPH1 DGKB DPH5 EHF ELF5 ENPP3 EPYC ESR1 EXTL2 FBLN1 GOT2 GPR88 HLCS HMCN1 IL1RAPL1 ITGB8 IVNS1ABP KERA LARGE1 LRRC39 MED23 MEOX2 NECAB2 NUMB OLFM3 PAPLN PDC PHF14 PLA2G4A PRDM13 PRELID3A PSEN1 PTGS2 PTPN1 RIPOR3 RTCA S1PR1 SASS6 SIM2 SLC30A7 SLC35A3 SLC38A7 SLC71A1 SPIRE1 STARD8 SWT1 TENM1 TFPI2 TIFA TPR TRMT13 TRMT1L ZFYVE1
Column: 12711_2021_664_MOESM3_ESM.xlsx-Sheet1-Gene_name
Caption: We obtained **3**  Additional file 3: Table S3. List of the genes that were identified simultaneously by at least two of the four applied methods. This table represents the identified common genes shared by at least two of the four methods used, FST, hapFLK, CLR and ROH, (L: Lari ecotype and K: Khazak ecotype)

Genes (223): ABCB8 ABHD14B ABLIM3 ACTG1 ACTG2 ADAMTSL5 ADGRG1 ADGRG5 AEBP1 AFAP1L1 AGXT AIP ANGPT4 ANKRD39 ANPEP AOC1 AP3S2 APEH ARHGEF11 ARHGEF9 ARID3A ASAP3 ASIC4 ATG9B BAHCC1 BCAN BCL2L1 BRD2 BSN BSND BTBD17 C4A CACNB1 CACNB2 CAMKV CANT1 CBFA2T3 CBX2 CBX8 CCDC102A CDC25A CDH1 CDK2AP2 CDK5 CDK5RAP3 CELSR2 CFAP65 CHTF8 CHURC1 CKS1B CNNM4 CPNE7 CRABP2 CRIP1 CRIP2 CRYBA2 CSPG5 CXXC5 CYTH1 DDR2 DLG3 DOK4 DPEP1 DRC4 EIF1 ENGASE ENPP7 ERBB2 ETV5 FAAH2 FAAP100 FANCA FASTK FBXL20 FBXO31 FES FEV FKBP10 FLAD1 FLOT1 FOXG1 FSCN2 FSTL3 FUBP3 GDPD2 GHDC GJC3 GNLY GNRHR GPR142 GPRC5C GRM2 HAPLN2 HAS3 HLA-DMA HM13 HMGCS2 HYAL1 HYAL2 ID1 IGFBP4 IHH IKZF3 IL4I1 INHA INSRR ISG20L2 JUP KCNH2 KCNN3 KIAA0513 KIF21A KIRREL1 KRT17 LDB1 LIMD2 LINGO1 LMAN2L LRRC10B LRRC61 LRRC71 LTB4R MAB21L4 MAN2A2 MAPT MCL1 MEF2D MESP1 MIDN MIEN1 MON1A MSS51 MST1 MST1R MTA1 MYO18A NFE2L1 NHEJ1 NHLH1 NIP7 NOS3 NOTCH2 NPLOC4 NTRK1 NUMA1 OBSL1 ORM1 P3H4 PALM PAX9 PCBP4 PCSK4 PCSK9 PDF PEBP4 PGAP3 PI4KB PIP5K1A PLP1 PLPP6 PLXDC1 PNMT PRDM12 PRKAB2 PRR15L PSMD4 PTCH2 RAB15 RACK1 RARRES2 RBFOX3 REEP6 REG4 RHBG RNF121 RPL13 RPL19 RPRD2 RSPO4 SDK2 SEMA3F SEMA3G SEMA4G SEPTIN12 SHC1 SLC12A5 SLC25A25 SLC43A3 SLC4A2 SNTB2 SOS2 SPIRE2 STAMBP STARD3 STARD8 STAT5A SYT7 TANGO6 TAP1 TAPBP TCF25 TEX264 TIMM10 TIMP2 TMED3 TMEM198 TMOD4 TNS4 TOP2A TRAIP TRIM41 TSC22D4 TUBB UAP1 UBQLN4 UNC45A USP36 UTP4 VPS72 ZNF467 ZNF687 ZNF692 ZNF777
Column: 12711_2021_664_MOESM8_ESM.xlsx-Sheet1-Gene_name
Caption: lncRNA, and one snoRNA were detected in putative regions under selection (see Additional file **8**)  Additional file 8: Table S8. List of candidate genes that overlap with regions identified by the hapFLK method

Genes (14): AGMO ALPK1 CACNB2 CALCR DCN ESR1 HDAC9 IL1RAPL1 LARGE1 MEOX2 PSEN1 PTPN1 S1PR1 SPIRE1
Column: 12711_2021_Article_664.nxml--Gene_symbol
Caption: were shared with the annotated genes in the FST and ROH analyses, respectively (Table **1**)  Summary of the genes that were identified by at least two of the four methods used FST, hapFLK, composite likelihood ratio and run of homozygosityDCNLARGE1IL1RAPL1CACNB2CALCRAGMOMEOX2HDAC9SPIRE1ESR1ALPK1PSEN1S1PR1PTPN1

Genes (181): ABI1 ACTR2 ADAMTS9 ADGRD1 ADTRP AGMO AGRP ALDH8A1 APBB1IP API5 APIP ARFGAP1 ARHGAP8 ARL8A ASTL ATP1A1 ATP6V0D1 ATXN10 BCL11B BET1 BIRC7 BMP2K BMPR2 BRPF3 CACNA1S CALB2 CALCR CAPN7 CARF CAT CCDC170 CD44 CDC40 CDC42BPA CEP76 CLPS CMTR2 CNOT1 COQ8A CRPPA DCPH1 DCUN1D5 DGKB DOCK2 DOK6 DPF3 DPY19L3 DTNBP1 DYNC2H1 EHF ELF3 ELF5 ELOVL2 EML4 ENPP3 EPYC ESR1 ETV1 FBLN1 FIG4 FKBP5 FLRT2 FOXI1 G3BP2 GLT8D2 GOT2 GPR37L1 GPR6 GTF2A1 GTF2H5 HACE1 HBS1L HCFC2 HIVEP1 HSP90B1 HYDIN IARS1 IL1RAPL1 INSYN2B JARID2 KCNQ5 KERA KIF21B LARGE1 LCP2 LHFPL5 LRRC14B LSAMP MAB21L3 MAGI1 MAOA MAP2 MAPK13 MAPK14 MED23 MEOX2 METTL14 METTL24 MICAL1 MMP1 MMP10 MMP13 MMP27 MYB NECAB2 NEDD9 NFYB NHLH2 NLGN1 NOP58 NRXN3 NT5DC3 PAQR3 PDHX PDSS1 PHF21B PIK3R4 PIM1 PRDM13 PRELID3A PSEN1 PSEN2 PSMD14 PSMG2 PTPN2 PTPN7 RAN RECK RIBC2 RIMBP2 SEC24D SEH1L SEL1L SEMA3A SERAC1 SETD6 SFSWAP SH3BP5 SLC22A15 SLC26A8 SLC38A7 SLC4A10 SMC1B SMPD2 SNX13 SNX9 SOSTDC1 SPIRE1 SPRED2 SRPK1 STAB2 STON2 STX2 SYCP2L SYNJ2 SYNPO2 TBC1D22B TBR1 TDG TEAD3 TFAP2B TFAP2D TFPI2 TGFBR1 TINAG TMEM170B TSHR TSNARE1 TTC17 TULP1 TULP4 TXNRD1 ULK1 UNC80 USO1 WASF1 WDR12 YTHDF1 ZFP64 ZFYVE1 ZNF507
Column: 12711_2021_664_MOESM2_ESM.xlsx-Sheet1-Gene_name
Caption: We obtained 34**2**  Additional file 2: Table S2. List of candidate genes that overlap with regions identified by the CLR method in the Lari and Khazak ecotypes

Paper: PMC8428137
